Paper: PMC12209816
Gene lists read by software from the paper's tables and supplementary files (Rummagene). Names were converted to human gene symbols, whatever the organism studied; row order is not kept.

Column: ccr-24-4105_supplementary_data_1_suppds1.xlsx-eTable5-Unnamed_2
Genes (9): PTEN APC NBN ATM BRCA2 NF1 CHEK2 TP53 BRCA1
